Paper: PMC9822106 (part 75 of 178)
Source: Rummagene, which extracts columns of genes from supplementary tables. Genes are given as human symbols even where the study used another organism, and not in the table's order.

Column: pcbi.1010761.s009.xlsx-Epi_GEMs-V1433
Genes (45): MED23, MTF1, LMNB1, ASAP1, AREL1, PPM1L, HAUS2, RTN1, TRIM25, ZNF561, VCAM1, DCLRE1C, RFX5, HSD17B7, HSPB8, DHX38, PODXL, STARD9, RENBP, NKAPD1, RASA1, DUSP28, USP4, THAP12, EED, PLXND1, TMEM255B, GALT, ANO6, RUFY1, NCF4, GADD45B, EXOC2, POLRMT, RB1, PACS1, GCC1, STX17, ZNF600, RIT1, RNF216, TUBGCP6, UBQLN2, TMEM167B, ECD

Column: pcbi.1010761.s009.xlsx-Epi_GEMs-V1434
Genes (49): USP35, WRN, RAMP2, SGMS1, HBEGF, CEP120, MT1H, TRAF3, CMIP, ZNF764, UBXN11, TMEM209, TIMD4, IL6R, TSHZ1, FRS3, MYBL1, RGS1, B4GALT1, MITF, RPAP2, POLR3E, USP4, RGS2, ZNF76, TBC1D15, MT1F, SIPA1L3, WHAMM, ST3GAL5, CDKAL1, DCAF15, PDPK1, INTS15, AHR, ZBTB21, SF3B3, GSK3B, RAB4B, FRAT2, ZBTB1, SLC5A3, PPFIA1, FOLR3, PGAP3, TRIB3, TUBGCP5, HELB, NAPB

Column: pcbi.1010761.s009.xlsx-Epi_GEMs-V1435
Genes (42): CPD, B3GAT2, ANTXR2, MVD, SDE2, HBA2, PXN, HNRNPUL2, ZNF397, CNTNAP3B, HELQ, ZNF230, IKZF2, SMIM8, ABHD5, NREP, KIAA0586, BKGD, ALKBH6, PDP1, MED13L, DENND4A, DBF4, PDPK1, C11orf71, SLC15A4, PXK, SESTD1, EP400, CUL3, RPUSD2, ZNF121, AGTPBP1, WASHC4, OAF, ZNF680, GFOD1, KLHL20, LACTB, SULT1B1, AREG, ANKZF1

Column: pcbi.1010761.s009.xlsx-Epi_GEMs-V1436
Genes (48): TMEM154, CASP2, DENND3, FEM1A, CXCL16, GDAP2, KANSL2, CKLF, BCOR, LRP1, NEDD1, SESN2, CHUK, QTGAL, PPP1R3D, ETNK1, MCM3AP, MYL1, ZBTB18, USP22, PNPLA8, MT1M, SEC24D, ZNF28, SFT2D2, RELCH, ARB2A, ZNF766, ACCS, RFX1, FABP3, ZNF800, DCUN1D1, PRKACB, HEATR3, POLG, RNF14, PSTPIP2, ITPKB, ATG9A, NEK8, ADAM15, GTF2IRD2B, USF3, SETD7, BCL2L11, MAN2B2, ZDHHC7

Column: pcbi.1010761.s009.xlsx-Epi_GEMs-V1437
Genes (46): U2AF1, SUPT20H, CEP250, PMS1, NHLRC4, C2orf68, NEK5, ZKSCAN1, RUFY2, H4C16, UACA, NFATC2, ZFC3H1, NGDN, TRAF5, C2orf76, PSCA, VPS53, SLC23A2, HASPIN, DNAAF2, KLHDC4, NIBAN2, USP47, ZBTB35, FEM1A, PIK3R1, FOXK1, XPC, ACADSB, SERPINE1, NCOA3, CD38, ADM, MEMO1, RASSF3, NT5C2, ZNF184, TRIM58, PKIB, ZNF121, PTER, IL1R1, RETREG3, TMEM60, GAPVD1

Column: pcbi.1010761.s009.xlsx-Epi_GEMs-V1438
Genes (44): HERC2, SLFN13, NEDD1, TFRC, PPP6R2, SH3BP2, SLC35E2B, FAM110A, WRN, NATD1, PHF2, PCBP3, DRAM1, STMN3, UBLCP1, TRAPPC10, PTGS2, MFHAS1, UCN, FAM219B, PI3, DMAC2L, SH2B1, ZNF394, LTO1, OSBPL7, ZNF518A, PDE12, CHST2, BCL2, DGCR2, SLC8B1, CLCN6, TOR1AIP1, SERF1A, KIAA0586, ZBED4, NR4A1, ZNF43, CDK13, ATG7, ASPHD2, ING5, MIGA1

Column: pcbi.1010761.s009.xlsx-Epi_GEMs-V1439
Genes (43): MAP4K5, TBCCD1, TEPSIN, BLTP1, TDRD7, TIGD7, ACTR3B, S100A12, ZNF384, ABHD13, YY2, SERF1A, GADD45G, RBM26, PER1, KCNN4, PYGO2, ARRDC4, NIPAL3, TMX3, ATG13, PLPP3, SMG5, PIK3CA, SH2D3A, FGFR1, SPIDR, HNRNPLL, CMTR2, IFIT1, WAPL, MEST, KIAA1143, TBX1, SFN, IL1RAP, PCYT2, IPO8, NFYA, SETD6, BORCS6, SPRTN, GPAT4

Column: pcbi.1010761.s009.xlsx-Epi_GEMs-V1440
Genes (46): THAP2, FRMD8, ZNF331, AGO1, TDRD3, HELB, JAK2, RIMKLB, HK2, LYPD3, NEMP2, MBD2, NDRG2, CHRNA1, ZMYND11, NRP2, ARFGEF1, C3, AGO3, PKIB, TOP2A, TXNIP, AK9, KDM5C, REXO1, CDK13, CLOCK, CEP78, ZNRF1, CTBP1, CRCP, SACM1L, CHFR, SCAPER, ZNF362, ZNF320, CNTRL, TAF13, C2CD3, NSUN3, NFE2L3, STK38L, BCAS3, MIA3, LACTB, TF

Column: pcbi.1010761.s009.xlsx-Epi_GEMs-V1441
Genes (43): ZNF787, GSAP, RNF19B, ABCA2, SERINC5, KCTD20, NCF1, TMCO6, FEM1C, PHLDA2, TTC21B, SOSTDC1, ATG16L1, CIPC, TOGARAM1, ADM, PTHLH, GTPBP2, MAML1, TSC2, FAM111A, FFAR2, HEATR1, NISCH, PRSS57, C2orf76, INKA2, PDPR, C11orf96, GCH1, MFHAS1, NCKAP5L, FSCN1, F2R, BLTP3A, LGR6, THAP6, SCRN2, CXCL13, TC2N, BANK1, KIF2A, PRKCD

Column: pcbi.1010761.s009.xlsx-Epi_GEMs-V1442
Genes (44): PABIR2, TULP4, SLC8B1, SLC38A12, RNF138, PRKCD, RBM27, DGLUCY, QRICH1, PYGO2, STXBP5, TYK2, SLC25A26, ZNF787, HOXD8, ANKRD52, GADD45G, RHBDF2, WDR5B, TLNRD1, KICS2, PCSK5, BEND7, PTGIR, DCAF8, MOSPD2, RPRD1B, PRKCH, KIF1B, TRIM21, CA5B, TPCN1, NEO1, GJA1, ZNF234, IL6, HIPK1, ZNF830, MDC1, KAT8, ULK1, HRH2, MED13, TESC

Column: pcbi.1010761.s009.xlsx-Epi_GEMs-V1443
Genes (43): ARHGEF40, AURKB, LRRC14, USP7, RCBTB2, NLRC5, MROH1, TMEM127, TK2, P2RY11, CLEC2D, P4HA1, RARA, UBXN2A, TENT5A, GCC1, RBM41, HMBOX1, TRMT10B, SETDB2, ANKRD22, ATP2B4, USP9X, ARMH3, CRCP, HYAL2, C2orf69, RAB27A, KIF1B, IGIP, ZCCHC10, ZNF638, TTC39B, HES4, MAP3K11, MLLT10, C2orf76, TCEANC, MSL1, FN1, ICA1L, ZSWIM6, CCL22

Column: pcbi.1010761.s009.xlsx-Epi_GEMs-V1444
Genes (48): TGFBRAP1, PLCH2, CDCA7, FAS, ASB1, UHRF2, USP11, ARHGEF37, TOB2, TMEM63A, XYLT1, METTL17, TRIM52, ACSL1, POLM, AP3M2, ZNF136, SERPINB5, ANKH, FAM117A, SPTY2D1, RNF6, OSGEPL1, SLK, DHX34, ZNF160, PATZ1, PFKFB3, HOOK3, GMIP, ZNF585A, AGPAT3, DNAJC16, XRCC4, GARRE1, ZNF121, GPHRB, ATF1, ATG16L2, MTERF2, DISC1, PLEKHH2, DBF4B, RNF214, CCL2, MGST2, AQP3, CCDC7

Column: pcbi.1010761.s009.xlsx-Epi_GEMs-V1445
Genes (41): GMEB2, BTG1, FAM91A1, AHR, GOLGA8A, MINDY2, TMC5, SLAIN1, ADAM12, SLF1, BLTP1, KREMEN2, PSCA, KLHL12, STX3, SLC33A1, ALPK1, BMI1, FLCN, WDTC1, OBI1, MX2, NUP98, ERMAP, DCP1B, NFAT5, SLC25A53, ITFG1, CHKB, DENND4B, MAML3, ZNF624, SERPINB7, DOT1L, AGR2, SNAPC1, OGFRL1, ATF1, SBNO2, KLHL20, ARID1A

Column: pcbi.1010761.s009.xlsx-Epi_GEMs-V1446
Genes (45): ZNF91, SP140L, DOT1L, PGBD4, ATP2B4, LRRC75A, RXRA, SERTAD2, LHPP, ITGAM, ARAP1, ZNF597, KRT6A, ZNF200, SERTAD3, ZNF766, PDK3, TRMT10B, SKI, ZHX3, ANKRD52, OBI1, DENND4A, ZNF121, ITFG2, MKI67, TRIM13, NAA25, TMEM107, SMG7, STAT2, ADAT1, TRIM14, HYPK, HELZ2, FANCA, CACNB1, AGO3, ZNF865, BASP1, TXNDC11, LMOD3, NF1, AP3M2, LINS1

Column: pcbi.1010761.s009.xlsx-Epi_GEMs-V1447
Genes (42): TTPAL, VCL, GALNT11, FAM13A, FBRSL1, CLDN7, ZNF583, PTGER4, GPS2, COXFA4L3, ZSCAN9, FBXO41, EDEM3, PATJ, ZBED6, ANKRD36C, MAN2A1, CLASRP, DNAAF9, MFSD8, NKAPD1, LTBP4, BRD10, SEC23IP, STXBP3, FANCB, IFNG, KRT8, APOBEC3C, MOB1B, RHOQ, MT1H, TUBD1, CXCL3, TAF4, VPS53, ZDHHC2, PRPS1, KLK6, ERO1B, ZNF410, SGSM2

Column: pcbi.1010761.s009.xlsx-Epi_GEMs-V1448
Genes (47): SETD2, ATXN1, HUWE1, FOXO4, UBA1, MRPL38, PRR12, CRYAB, ZCCHC8, TULP4, RAB4B, CTSL, B3GNT7, PAXIP1, NUP214, WARS1, CCDC3, UFL1, TUBGCP2, SPHK1, TMEM267, KIZ, CERT1, EVI5, NUSAP1, LYPLAL1, ARID3A, ARL8A, SYMPK, TSLIG3C, GBP5, MPPE1, GPR155, ITPKB, ARK2C, CA11, MAGIX, INTS1, NLRP1, PELI3, VWA5A, LIPA, FBXO31, STAM, SMG7, ANKZF1, HVCN1

Column: pcbi.1010761.s009.xlsx-Epi_GEMs-V1449
Genes (44): ST6GALNAC6, H3C10, ATXN7, NR3C1, DNAJB4, ID4, TCF7L2, RAB3GAP1, RAPGEF6, RARRES1, TMTC2, MKNK2, FDCSP, NRF1, GON4L, ZNF785, TUBGCP4, ZNF236, MAN2C1, VHL, ADGRE1, CEP162, HSD17B7, ZFP90, CSF3R, EHMT2, RFX5, CDAN1, ZNF808, TYW5, NEXN, PCOLCE2, SYNC, SLC31A2, NRL, NADSYN1, RNF111, LIPH, PIK3C2A, AMFR, UTY, LGALS1, C15orf40, GNA13

Column: pcbi.1010761.s009.xlsx-Epi_GEMs-V1450
Genes (44): SLMAP, TBC1D4, KBTBD2, FBXW11, SPEF2, CASC3, FFAR2, OVOL1, AZI2, ZNF48, SRGAP2, TTC13, DGKD, RPS6KA4, AP1M1, AMDHD2, UBA1, SYT5, SGSM3, IST1, KMT5C, ABHD2, PXDN, CLIC3, RHOT1, MAGT1, NRP2, SAMD4A, EXOC1, SUZ12, SH2B3, CTDSPL2, NBPF20, CDCA7, EPHB6, CDKN1C, CCNY, SIMC1, LMTK1, RPGR, FOXP4, TCF7L2, RNFT1, GAK

Column: pcbi.1010761.s009.xlsx-Epi_GEMs-V1451
Genes (47): PDGFA, AFF1, PPP3R1, RAB11FIP4, HHAT, AP3M2, SNN, MIA2, PRKCA, STX1A, DUSP4, NAF1, GAK, DUSP14, CTC1, KBTBD3, PANK4, TRIM66, MTA2, ZNF236, TBC1D20, NT5C3A, CNOT8, KIF3A, CLIC3, RRM2, ASNSD1, SETDB1, ZNF18, HINFP, SFR1, GABBR1, ATXN2, SOCS2, ADPRM, PPM1K, NPEPL1, RALGPS2, KLHL9, MGST1, TYW5, WDR48, PIGN, ZSCAN5A, MLH3, HOXB3, TNRC6C

Column: pcbi.1010761.s009.xlsx-Epi_GEMs-V1452
Genes (45): GZMA, ZNF76, NBAS, TFR2, AP1S3, RPS6KA3, MEPCE, TBC1D15, GNA13, TRIM35, ARIH2, ST3GAL6, IST1, PRKCA, RHBDD1, SPTBN1, GMCL1, CCL18, ULK2, C2orf76, STXBP5, FCF1, HEMK1, FRAT2, BATF, NTNG2, ZC3H6, TPD52, USP32, CEP250, PCLAF, TRPM2, PLCXD1, CREB5, SNTB2, YBX3, RGCC, TC2N, NXPE3, SERPINH1, SYNPO, BICC1, NPEPL1, RABL2A, TRIB1

Column: pcbi.1010761.s009.xlsx-Epi_GEMs-V1453
Genes (44): ARHGAP19, PFN2, BRF1, ZNF641, LIX1L, MAFB, VWA1, TBC1D14, SPHK2, ZNF507, NCOA6, U2AF1L4, FKBP4, THAP5, PEX6, TIPE1, CLDN4, TRIM59, RNF24, ZNF554, MAPK14, UBXN2A, AHR, IL1RAP, ARID4A, RNF169, CCDC159, SP140, CPNE8, KLHDC10, CDC42EP4, CCDC9, DENND1B, ZNF699, SENP7, CNEP1R1, RANBP9, CDKN2D, NISCH, PURA, HBA1, SKI, DHX34, TGFA

Column: pcbi.1010761.s009.xlsx-Epi_GEMs-V1454
Genes (43): RABL2B, RUFY2, ARMCX4, BBC3, PLCG1, SLC4A7, MAP2K7, CCDC14, RAB12, MYCT1, HTRA1, PPP1R21, NPLOC4, MMS22L, BTAF1, DNAAF1, HSP90AA1, OTUD3, JADE2, KIAA0040, ADGRG1, STAT4, PACSIN1, TNFRSF10D, TNKS2, PTTG1, ZNF44, GLYR1, H3C10, SLC36A1, ITPR1, PCID2, ZBTB2, IFRD1, BLTP3B, LENG1, TOP2B, AQR, PFKFB3, RELL2, MYC, ATMIN, DUSP22

Column: pcbi.1010761.s009.xlsx-Epi_GEMs-V1455
Genes (45): RDH5, OAS2, PIEZO1, CNKSR3, INPP5K, TVP23C, TNKS2, TGFB3, POM121C, CMPK2, HMGCR, THBS4, ZDHHC21, RBM48, COQ7, PRR14, PLXDC2, MYL2, MED17, CTBP1, VPS50, PPP1R3D, VPS11, AMPD3, HECTD4, KANSL1L, MFAP5, CCNK, NAGA, PCMTD2, HSPA1B, DGKH, ACAD8, BTBD7, IL10, CALML3, VWF, FAM76A, KDM5D, DIAPH2, DCAF16, UGGT1, RFX7, CCDC32, ATP13A2

Column: pcbi.1010761.s009.xlsx-Epi_GEMs-V1456
Genes (46): TRIM11, DRC12, MAP4K5, TMEM161B, MAGIX, PPM1D, MFSD11, ZNF507, HIRA, GRHL1, PCID2, CHD8, ITGA4, WDSUB1, VWF, MBD2, CREBZF, PDS5A, COXFA4L3, TOB2, ZNF234, CITED2, ZDHHC6, MBD5, NR2F2, ZC3H7A, SIN3A, AP1G1, MED15, ARAP1, MPP7, GTF2H2C, CDK10, OTUD3, ZNF770, APOBEC3G, ETV1, CRYZL1, ACOT4, ZNF395, NEK8, IGFBP4, TP53INP1, IL23A, MNT, ZDHHC20

Column: pcbi.1010761.s009.xlsx-Epi_GEMs-V1457
Genes (45): SACM1L, ZFP90, NT5C2, ATG9A, FCHSD2, RPA1, KDM5C, TMEM40, NIPAL3, UBE2V1, DCP1A, ZNF331, DGCR8, TAS2R4, ATOSB, AFAP1L2, RAB12, PSEN1, TSLIG3C, PGPEP1, VCPIP1, ZFYVE27, ZNF354B, SLC25A30, CD38, CCDC14, CALCOCO1, PHF21A, RALGDS, CEMIP2, CDK12, XRN1, REM2, HS3ST1, C2CD4B, TNK2, CLCA4, VPS53, WDR83, MCPH1, PCYT2, ATG14, ZNF134, PTER, RIN3

Column: pcbi.1010761.s009.xlsx-Epi_GEMs-V1458
Genes (40): PDP2, RSKR, CWC22, TRIM33, TRIB2, HSPBAP1, MMP14, CASC3, FAM76A, CRADD, THAP12, CASP2, XRCC4, NUP58, DNMT3A, RNF169, TNC, ANKRD42, ADAMTS2, SLC35A3, CCNY, AGR2, ZFAND4, TTL, SMCHD1, AKAP8, SLK, SLC25A37, GNA13, MROH1, KDM1B, MTMR12, LENG8, VWF, TRRAP, ZNF813, KANSL1, TET3, RCOR3, BRD1

Column: pcbi.1010761.s009.xlsx-Epi_GEMs-V1459
Genes (44): CREB1, TMX3, TCFL5, CEP78, CXCL9, PIK3C2A, NFYA, NGLY1, RMND5A, ZXDC, APOBEC3F, APMAP, RFX2, FBN2, MT1X, SWSAP1, PCNX2, KIAA0930, GALK2, GPR35, RUBCN, STC2, TNFRSF10A, NOMO3, ZNF277, ZNF518B, PREPL, AZI2, OTUD1, ADAP1, CENPW, ZNF217, STX11, ALPL, MPP1, BAZ2B, STRN4, NACC2, IRF2BPL, FHIP2B, MB, PHC3, CRISPLD2, AFTPH

Column: pcbi.1010761.s009.xlsx-Epi_GEMs-V1460
Genes (49): ZNF227, BTBD7, CIART, BICRAL, CES2, NUMA1, LTA4H, ZNF740, SLC38A10, PUM2, H3-5, CENATAC, DENND11, TIGD1, PRMT7, FAM76A, PDGFRL, S100PBP, RCSD1, FOXJ2, CCDC57, NDST2, KLHL28, FLVCR1, ANKRD52, SOCS1, SFSWAP, AXIN1, KMT5C, RAD17, ZMYND8, AZI2, TFF3, MAGT1, DENND2C, NEK4, ZNF549, USPL1, AFTPH, RNF146, PIKFYVE, MIIP, IFITM1, ZNF514, KICS2, GDPGP1, NPRL3, UIMC1, TBP

Column: pcbi.1010761.s009.xlsx-Epi_GEMs-V1461
Genes (47): ZNF227, KIF13B, SNX30, PYROXD2, FAM199X, SYT11, ZNF552, NFATC1, CDK6, TRPS1, ZMYND8, DCP1B, MPRIP, SSBP3, USP33, PLEKHG2, DHX37, GMIP, EHMT2, DDI2, NCOA6, USP28, RCBTB2, TMEM80, APLNR, STX16, DNAJB4, CNOT11, U2AF1L4, SLC25A42, GSK3B, SLF1, TENT2, MLLT10, MMGT1, IGF2R, ZBTB25, TXNDC16, KLC1, XBP1, ZBED6, DZIP3, C2CD3, DOCK5, CEP162, SERINC5, SLC9A9

Column: pcbi.1010761.s009.xlsx-Epi_GEMs-V1462
Genes (48): ASPSCR1, CEACAM1, LSM14B, CEP162, LDLRAD4, GALNT2, POLM, NBR1, GCHFR, CTSC, IGSF22, ATG13, IFI44L, FAM91A1, ENDOV, PEX39, ZNF821, DNAJC13, NOMO3, ADGRE1, GABBR1, EGFL6, SOCS2, PGBD2, NINJ2, CXCL13, MAGT1, NFKBIB, CLU, SYMPK, ARL5B, YTHDF1, SMOC2, MICAL3, BTBD9, CEP295, LRIG1, ING1, CALCOCO1, PTAR1, PDPK1, RGS14, ID4, HHEX, GZMM, CLSTN1, CHI3L1, SMOX

Column: pcbi.1010761.s009.xlsx-Epi_GEMs-V1463
Genes (47): TCEAL9, COL6A1, MFSD11, CNOT4, RNF216, ABHD2, BOLA2B, CAPN12, MRPL10, TNRC6A, NCBP3, TMEM191C, PNPT1, SCYL2, SNX18, ARHGAP17, VPS45, PIEZO1, PDK3, CEBPD, ATXN7, SCG5, CTBP2, PSD4, WDR48, LIMD1, SAMD1, DHX40, KLF4, RBM12B, PIGG, SELENON, ZSWIM1, FHIP1B, ORC2, MGST1, B3GNT2, RAB30, DRC8, LRCH3, AMTN, MYCL, ZNF276, ZNF628, BLOC1S3, APOA1, CAVIN3

Column: pcbi.1010761.s009.xlsx-Epi_GEMs-V1464
Genes (45): JARID2, FAABTP, CCNK, SELE, H2BC5, POLM, PKIG, FCGBP, SLC25A40, NPHP3, KDM7A, ZNF605, MSLN, ZNF595, DZIP3, L3MBTL3, ENPP2, TACC3, CWF19L2, NCOA1, BOLA2B, WDR48, ZNF487, GPR15LG, PLEKHA2, HS3ST1, ZNF836, HELZ2, DSE, FLCN, CPSF7, LDLRAD4, GLE1, ZSCAN16, CTSO, LPCAT1, BIRC3, VSIG1, ZNF507, DNASE1, PLK1, ZNF502, NCOA4, FAM91A1, NGLY1

Column: pcbi.1010761.s009.xlsx-Epi_GEMs-V1465
Genes (45): POLR2J2, CLDN7, COL1A1, FAM117A, UBQLN2, CEP135, RAMP1, LYL1, ZFP91, ADAM19, MT1G, VPS50, CENPW, DFFB, TRIM41, PLXNB2, BLTP1, LIMK1, OTUD7B, CLDN4, MPHOSPH9, TMEM143, UNKL, PDPK1, BMP2K, CAVIN2, ZNF562, RFNG, ELMO2, STK39, TSLIG2, ACSS1, SOX4, TMEM140, HNRNPUL2, COG1, TIMP3, AASDH, RBMXL1, EHMT1, SLC16A13, MDM4, THSD1, NFIL3, NLRP3

Column: pcbi.1010761.s009.xlsx-Epi_GEMs-V1466
Genes (45): IRF2BPL, NRP2, MX1, BAHD1, TTC39B, PRSS8, COL19A1, ETFDH, CLCN7, RAB5B, ATXN2, TBC1D25, ADM5, USP10, DOCK10, SUPT6H, TMEM107, KCNJ2, MCM3AP, BCL2L11, AGO4, HPS1, TFCP2, PLEKHG3, MCPH1, RNF169, UFL1, EMCN, PEX1, KLHL2, ATR, MED17, FANCB, ANKRD27, WRN, MTERF2, RDH13, TM7SF2, STRBP, VAV1, RAB27A, CORO1C, PHLPP2, ZBED6, ZNF518A

Column: pcbi.1010761.s009.xlsx-Epi_GEMs-V1467
Genes (47): SETD6, NFATC2IP, ETV6, ATF5, ANKRD36, SMAGP, LMTK3, ZNF136, CDK13, B3GALT4, RNF19B, KLHL2, PCDH9, KANSL2, MTMR10, MEI1, AP5M1, HEMK1, IRAK4, KRT14, CEPT1, ITGB8, PER1, UBE2S, DMXL1, NPAT, ZSWIM6, CLDND2, RDH11, SULT1C4, ZNF184, SNX13, RHOU, FHIP2A, B3GNT2, DEGS2, KLHL9, PYGL, OCLN, HPS3, GPR132, TMEM106B, DOK3, LETM2, ATP11B, PTPRJ, NAB1

Column: pcbi.1010761.s009.xlsx-Epi_GEMs-V1468
Genes (41): CATSPER2, ACTR3B, PPFIBP1, TRIM46, TAGLN, ABCD4, PARP12, TMEM144, RNF4, SNAPC4, SEMA6A, NADK, EED, SRGAP2C, NFYA, CRISPLD2, CUL4A, BBS2, ZNF248, MED23, WAPL, PAPPA, TAF1, ANAPC1, SCLT1, NGLY1, UBLCP1, CPNE8, KMT2C, SBF2, NAB1, CLCN7, ZBTB7B, ARSG, GSAP, R3HCC1L, GSE1, TRAPPC11, OGT, PPP1R12C, NLRP1

Column: pcbi.1010761.s009.xlsx-Epi_GEMs-V1469
Genes (40): METTL16, INO80B, TENT5A, NEK9, PCMTD2, CCNG2, P2RY11, AP4B1, FAM53C, MAN2A2, KIF1B, PHACTR1, PRKAR2A, ADAM28, C3orf38, NEMP2, MAFB, LCORL, CES2, TMEM45A, ABHD17A, ARAP1, ZC3H10, ATG7, FBXO38, TSLIG3B, NCK2, PSME4, CCDC142, SCRN2, TRPM7, ZNF12, WDR59, FAM184A, SMCR8, CCDC186, DCAKD, PRPF3, H4C16, ZDHHC7

Column: pcbi.1010761.s009.xlsx-Epi_GEMs-V1470
Genes (48): DMTF1, WDFY2, MTMR3, TOR1AIP2, IL1B, SGMS1, MARK2, APOOL, RASA2, ANKRD17, PANK4, PLB1, NFIL3, SULT2B1, REXO1, RHOV, DYNLL2, PIGA, PBXIP1, CCDC14, TAMALIN, PKIB, MBTPS1, FAM3D, ITFG2, TBP, DNAJA4, OCLN, CD247, ACSM3, ZFAND4, GDAP2, PTGR3, IL7R, GNG2, EML4, NPDC1, FBXO42, PPIL2, HPGDS, KRT81, SPINT2, RUFY1, ZNF493, ASNS, PTCD3, TRIM4, HTRA3

Column: pcbi.1010761.s009.xlsx-Epi_GEMs-V1471
Genes (47): NBAS, BTN2A1, LTB4R, NEMP2, PHKG1, RBSN, RASGEF1B, JDP2, TMCO6, GALNT11, GCA, EXOSC6, VSIG1, NUP153, CD24, ZNF808, NUP210, SLX1A, HILPDA, PCID2, TECPR1, SUGP2, RANGRF, SETDB2, MIB1, VCL, ATXN1L, GMEB2, TRAPPC11, CD86, PGBD2, GALT, COXFA4L3, WIPF2, CLCN5, SBNO1, IGIP, SBF2, SMIM14, LPAR6, WDR48, USP24, MAP9, FAABTP, PTBP2, DPP8, AKAP10

Column: pcbi.1010761.s009.xlsx-Epi_GEMs-V1472
Genes (48): RASA2, TSPAN32, SLC25A42, R3HCC1L, CSF2, KPNA6, DGCR2, APOOL, ARHGEF37, NEDD9, STK11, IRF2BP2, ZBTB4, ZNF319, TUBGCP6, ESYT2, CASC3, TMEM107, CDADC1, NKRF, SORD, IKZF5, ZNF597, CNOT10, RIPK3, H6PD, LHFPL6, NEO1, DUSP14, CBLL1, ST3GAL6, TAPBPL, AREL1, SNX13, TGFBR3, EMP1, WWC3, SIDT2, IFITM1, NABP1, NLRP1, LRFN1, ALKBH6, RAB24, TMEM131, ZNF780A, SFT2D2, PLVAP

Column: pcbi.1010761.s009.xlsx-Epi_GEMs-V1473
Genes (47): TUBA1B, FBN1, NBN, SWT1, ANKRD13A, CES4A, DCAF8, PDE4DIP, TUBGCP5, RBM27, SLC15A4, ASCC3, PIAS2, TNFRSF18, PLCG2, RCBTB2, PDGFA, ST6GALNAC6, PKN2, FOXP3, CCR6, ANGPTL4, MED23, ETV7, ZYG11B, CIART, PHF3, GNG11, RLF, DAPK1, DIABLO, PIP, ALKBH6, H2AC6, TENT2, ZNF550, DAPL1, CPLX1, CCNA2, KAT6B, CRYZL1, FRAT2, TRIM4, SUGCT, CLASP1, MLLT6, DDHD2

Column: pcbi.1010761.s009.xlsx-Epi_GEMs-V1474
Genes (46): PHKG2, SMC1A, PITPNC1, CLDN11, PLEKHA1, COL1A1, RPS6KC1, ABCG1, PLCH2, ABHD3, GAPVD1, PCMTD2, ZNF267, ZNF426, CCN2, CEP85L, BBS2, DIRAS3, ZC3H7A, PXN, CNEP1R1, DUSP28, OTULINL, GPD1L, WDR6, SOCS5, JAK2, PRR14, SOS2, PLXNA3, CRTC2, LGALS3BP, LATS1, TNFRSF13C, VPS13A, TTC21B, ZNF699, ATF7IP, IL6R, RNF24, PSD4, RBM33, ISG20L2, CCDC50, ZBTB11, WIPF2

Column: pcbi.1010761.s009.xlsx-Epi_GEMs-V1475
Genes (46): BLM, ADAM19, C1R, SLC30A1, PPFIA1, TBCD, VTI1A, CWF19L1, AMPD3, SNX13, HACD1, SETX, WDR54, ATF3, BMP2K, OCEL1, NAF1, SPAG9, BACH1, ZBED5, SNAP47, RNF24, CMTR2, FAM193A, OGT, MIDEAS, RFLNB, CCL8, ZDHHC1, EP300, CCDC32, NCOA3, RBM41, STX11, NOD2, ZNF142, GTF2H2, PRRC2B, BCKDHA, DHX38, PABIR3, RAB8B, HIP1, RBM15, AKAP8, ZBED6

Column: pcbi.1010761.s009.xlsx-Epi_GEMs-V1476
Genes (46): RBM15, ZC3H4, MMP17, NLRP1, CTSL, AGAP4, PI4KB, ABCB7, PLAG1, STAT4, RHPN1, SPRY1, GNG2, HELQ, NLRP2, YPEL2, EMB, COMP, AP1AR, ZCCHC8, SMG7, GCC1, PROX1, KYAT1, PRKACA, EED, PLAT, RHOQ, CHFR, ARB2A, NUDCD3, PAPOLG, PDS5A, DUS2, EML3, SETD2, GAS7, QRICH1, PIAS2, FBXO44, INO80B, GNG4, FHIP1B, NXPE3, H2BC21, PTPN9

Column: pcbi.1010761.s009.xlsx-Epi_GEMs-V1477
Genes (44): LARP4B, GOLGA8B, PPP1R3E, ZYG11B, PIK3R3, PSTPIP2, KLHL28, GRHL1, NFKBIB, SESN3, ZNF37A, RPRD1A, PTPRO, EPC2, SYT5, SGSH, IL17A, CCN2, CNOT8, RDH13, PEX1, MLYCD, RAB11FIP2, SP140, PI4KB, MAN2B1, SNAI1, VRK3, BCDIN3D, CUL4A, ASXL1, HMGCR, ANKRD27, SEC24C, OSTM1, ADAT2, PAEP, FAM199X, KCNJ2, JDP2, DUSP4, ZNF281, ZFP91, LTA4H

Column: pcbi.1010761.s009.xlsx-Epi_GEMs-V1478
Genes (45): ZNF274, ZNF100, GOLGB1, MRPS24, NFKBIB, MED16, EPAS1, ANGPTL2, ASB8, LTO1, PRKCH, DCAF8, CRISPLD2, MCM7, DNAAF2, MSI2, GADD45G, STN1, CMTR1, CCDC144A, C2orf68, RPGR, SLC26A11, ZDHHC20, GTF2H2, HACE1, ZSWIM6, ALKBH6, MDM2, WDR44, FHIT, SUGP2, RLF, DHX40, SENP7, ATF7IP, ABHD5, ZNF420, C11orf96, ENGASE, DENND1C, DYNLL2, RNF103, CD226, BBC3

Column: pcbi.1010761.s009.xlsx-Epi_GEMs-V1479
Genes (44): S100A6, GNL3L, TADA2B, GCA, ANKRD37, USP25, FAM219B, AMDHD2, OTULIN, MLLT11, SHLD1, LGMN, TGM1, MAGEH1, B3GNT5, CADM1, SLC26A2, TRIM5, ATG16L2, PTPN12, OTUD7B, GGA3, KLHDC10, RFTN1, SERAC1, KIZ, MTMR1, TMED5, G2E3, DTNBP1, CMTR1, UACA, ABCD4, VPS13A, PLA2G6, SOX18, SLC16A10, AP1G1, ZMYM3, CREBBP, MEMO1, ZNF248, PTP4A3, TRAPPC11

Column: pcbi.1010761.s009.xlsx-Epi_GEMs-V1480
Genes (40): APLN, KDM5D, ADNP2, RBM12B, DENND4A, BTG2, MED29, ZBED5, ABCA2, TTLL3, MAPDA, CPM, GOLGA7B, SUCO, STRIP1, CUL4B, GDAP2, HNRNPUL2, MORN3, DHX57, UHRF2, NR2C2, IFI30, PTAR1, POLR2M, GOLGB1, TRIOBP, ZNF251, RBM45, POFUT4, WNT5A, DNAAF9, CIDEB, SLC25A30, SLC9A9, ARID3A, ATAD2B, RNGTT, MAPK11, CUL3

Column: pcbi.1010761.s009.xlsx-Epi_GEMs-V1481
Genes (46): CBFA2T2, SAMD8, MYD88, EPHX2, MALT1, KLK6, HPGDS, DIP2B, RCN3, RC3H1, RREB1, TMEM192, ZSCAN5A, ACYP2, TMEM60, PADI2, ARL5B, AUTS2, NACA2, TENT4A, TRIM59, CDK5R1, PGAP1, MAPK14, ZNF394, MIA2, PCYT2, C2orf68, PDPK1, ZNF37A, PLPP3, RNF220, SNRNP48, INPPL1, ARSG, PTGS1, SKI, SCLT1, PPP4R3B, MAP4K5, TNFAIP6, RRAS2, CENPT, MAL, ORC2, CAAP1

Column: pcbi.1010761.s009.xlsx-Epi_GEMs-V1482
Genes (42): ALDH5A1, KMT2C, INAFM2, ZNF516, FRMD4B, ZNF143, ZBTB14, TBC1D14, DCP1A, LMBRD2, TMEM209, ZNF561, SNX13, RREB1, CEP120, BMF, NTHL1, IPCEF1, PDLIM4, PRR5, TMEM91, PLTP, FUOM, CD34, PXN, HK2, RBM41, TUT1, TSLIG2, EIF3C, KLHL20, SCRN2, NFE2L3, SLC15A4, CYB5D2, RFX5, RESF1, ZNF217, PAXBP1, ZNF41, LLGL2, MAPK11

Column: pcbi.1010761.s009.xlsx-Epi_GEMs-V1483
Genes (46): RBM12B, PPP2R5E, SBNO2, PLCG1, EIF4E3, SCGB3A1, TRIB3, LRP2BP, CAMK2G, WIPF2, TLR6, NEMP2, MFSD8, PCIF1, TMEM192, IPCEF1, PCED1A, SIRT1, ZNF550, ZMYND11, H2AX, BEX3, EFNA1, MBD3, MIEF1, ARHGAP35, COL4A1, MAP7D3, TYMS, AGO3, C1orf174, ICE2, AGO2, WNT10A, UBR4, MIGA2, FBXO42, FCHO1, DDIT4, DAB2, BRICD5, GCLM, SLC9A6, EXOC3, FAM24B, TRPM7

Column: pcbi.1010761.s009.xlsx-Epi_GEMs-V1484
Genes (45): RBM22, ZNF263, ZNF628, CRKL, TRAF6, CPQ, PRMT9, RALGPS2, COL15A1, EIF5A2, MR1, LTC4S, KLK5, SLC39A9, RIN3, CKB, YJU2B, RRAGD, ZNF8, CCNYL1, SEC24C, TRMT10B, EPHX2, ZNF783, BRD3, GGA3, LAYN, BBS2, CD302, ZNF134, SFXN5, ARID3A, HERC2, RBM33, DCAF16, NADSYN1, RNF19B, NFKBIB, CDKAL1, ATG16L2, ZNF683, RIMKLB, TRAPPC10, SOCS1, VCPKMT

Column: pcbi.1010761.s009.xlsx-Epi_GEMs-V1485
Genes (45): KIF2A, STXBP5, SRGAP2B, ZNF384, WWC3, IL4R, NICN1, CLDN3, CSF3, SLC39A10, ENPP2, C5orf22, LENG8, USF1, DAPK2, COL5A3, LIMD1, ZBED5, ATP1B3, BRD1, DDX60L, GIPR, NPHP3, RAD17, AMMECR1, ZNF652, SEMA6A, ZSCAN25, ATP2B4, RNF138, MMGT1, UMAD1, ZNF544, CAMTA2, CD19, RNF113A, IL7R, RAB11FIP4, ASB2, BTBD7, ZKSCAN1, SMIM8, ZNF626, ZNF44, SMIM14

Column: pcbi.1010761.s009.xlsx-Epi_GEMs-V1486
Genes (47): ZDHHC6, CDK19, ANKS3, MBTD1, AHNAK2, DCUN1D1, RRAGB, GCHFR, PPM1K, CAV2, POGZ, TRMT10B, MACIR, LYNX1, SNTB2, TMEM106B, ANGPTL4, BRWD3, KLHL25, GPAT3, KLHL20, S1PR2, PIAS3, SLC35A1, CUL9, BACH1, LDLRAD4, TSGA10, ISG20, MYL11, TMEM167B, POLD4, TP53I11, TMTC2, CXCL16, HYCC2, SPHK1, SLC39A8, YBEY, SCAF8, RB1, PER1, RDH5, TRPM7, ARPIN, BLTP3A, FHIP2B

Column: pcbi.1010761.s009.xlsx-Epi_GEMs-V1487
Genes (47): LENG8, CEP126, COG1, ZFYVE16, ZNF480, HEMK1, P4HA1, ADARB1, OVOL1, RNF130, IRS2, GALNT1, DOCK5, URI1, THSD1, HCFC1, SLC37A3, GCA, TRPM7, MCTP2, CREBZF, LYRM9, FOXO4, CRY1, XRRA1, ZNF688, CCL5, KMT5B, EML3, SEC24D, MCM5, FAM228B, HEATR3, NUP160, DHX30, ATF2, PSME4, NCDN, PATL1, CDKAL1, ZNF397, DIDO1, CNTRL, PIEZO1, SRCAP, VRK3, AP2B1

Column: pcbi.1010761.s009.xlsx-Epi_GEMs-V1488
Genes (45): FCHO1, GALK2, MT1E, TAPT1, TGFBRAP1, FBXW4, RAB13, ANKH, KIF22, KIF1B, DEPDC5, BRAF, SMCHD1, STX16, CYGB, TDO2, HCFC1, PTGR3, TFR2, CNOT4, TENT5C, RYBP, MLLT11, BLTP2, SCAMP1, NLRX1, PLTP, SH3YL1, SCAMP4, CNPPD1, SH2B1, CLCN7, ELAPOR1, AEBP2, EXOG, TYMS, SLC60A2, ZNF816, LRRC28, ZFP62, FURIN, ACTC1, INPP5A, ARHGAP35, RAP1GDS1

Column: pcbi.1010761.s009.xlsx-Epi_GEMs-V1489
Genes (43): POU2AF1, FAAP100, PARP10, BCL2L1, POU3F1, SPIN2B, TENT4B, APOBEC3F, HACE1, JMY, MSMB, KCTD12, PID1, NADK, ATM, RNF138, VCPKMT, SLC25A40, DUSP16, ARMC8, CPD, RNF103, CREM, PLTP, RP2, PROCA1, SLC11A1, G2E3, NACA2, EXOC4, EED, SUPT3H, PLCH2, S100A8, NUDT7, STEAP2, MX2, ABLIM1, HRH2, HERC4, MAGEH1, NCOA6, U2AF1

Column: pcbi.1010761.s009.xlsx-Epi_GEMs-V1490
Genes (45): NECTIN2, USP10, NRGN, SAMD1, ZNF121, RANGRF, ALKBH6, U2AF1L4, TYK2, TPPP3, PIK3AP1, LEF1, NPEPL1, GPR137B, FBN2, SEC24D, CDK11A, ST8SIA4, RPRD1B, KSR1, ZNF480, KLK6, PABPC1L, KMT2C, CCNT2, EGR3, TRMT1, KLHL2, INSIG1, ANKMY1, TAGLN, PBRM1, ABHD18, IREB2, ABLIM1, SP2, PLXND1, PNP, SEL1L, PLCXD1, ITFG1, BICDL1, ARSG, DCAF15, GATAD2B

Column: pcbi.1010761.s009.xlsx-Epi_GEMs-V1491
Genes (40): TM7SF2, GPCPD1, C12orf60, TBC1D20, OLFML2A, B3GAT2, ZZEF1, NEK9, MPPE1, HAVCR2, CCAR2, PIK3CA, PITPNC1, SBNO1, NFIL3, XCL1, FAAP100, MTERF1, ADAT2, KLF12, ARHGAP12, GUCY1A1, CBFA2T2, NR4A1, NCALD, MCPH1, RBM34, CFAP20, SEMA7A, IL12RB2, PLEKHO2, RAB3GAP2, RABGAP1, SKIC2, LLGL2, SNX18, GNG2, FST, CHSY1, ZBTB18

Column: pcbi.1010761.s009.xlsx-Epi_GEMs-V1492
Genes (48): AHNAK2, EPC2, ANKZF1, PLXNB2, IFI6, PDGFA, LBH, MED13, CYB5R1, SSBP3, BLTP1, SUPT6H, RAB27A, MAL2, DCTN4, MITF, TENT2, S1PR5, RCHY1, CNST, CES2, MLLT11, ITPR1, TENT4B, CCSAP, PFKFB4, TEPSIN, CCL19, ZNF354B, MAN2A2, CWC22, TGFBI, PHLDA1, MTMR9, MAST4, TUBE1, CCL28, COL6A3, POGLUT1, SOS2, TMEM170A, CYP1B1, ATP13A2, CAPN12, WDFY2, NFATC2IP, ISG20L2, NAA16

Column: pcbi.1010761.s009.xlsx-Epi_GEMs-V1493
Genes (45): SLCO2A1, RSAD1, ZNF687, DHRS9, IFT38, PLCG2, ETNK1, ZNF136, PCYT1A, HOXB4, STARD4, SGTB, HMG20A, HAUS3, UACA, HOPX, COQ10A, PLCXD1, PELI1, ETS2, LMO7, MTFP1, TRMT6, CPVL, AMPD3, ZNF790, LAMB2, ABHD17A, PPWD1, DYRK1A, TNFRSF21, STN1, COL7A1, PCIF1, NIPAL3, RNF130, SEMA6B, ADAP2, KCTD20, SSBP3, TSHZ1, CD177, VPS39, PRXL2A, MBD6

Column: pcbi.1010761.s009.xlsx-Epi_GEMs-V1494
Genes (43): ANXA1, SLC16A7, MMP11, FNDC3B, KDM7A, DHX8, CEP85L, ZNF586, LZTR1, KLHL15, CHM, QRSL1, INO80D, SETD5, ZNF800, ATE1, NBPF11, NAA30, RFNG, GAS6, TP53I11, ICE2, MTFP1, ZKSCAN1, ETFDH, GNPAT, PAN3, CDADC1, CAMK1, ESCO1, SMG5, ITGA1, SCLT1, VPS36, MCTP2, ERCC6L2, ATG9B, SEC23IP, IL1RN, PTTG1, PDIK1L, MYLK, RUFY2

Column: pcbi.1010761.s009.xlsx-Epi_GEMs-V1495
Genes (47): EIF5AL1, RAPGEF1, DHX8, MLLT6, FASTKD5, RIC1, AMPD3, SDC2, INTS8, GNPAT, SLC2A6, ZFC3H1, SMURF2, ZNF512, OAS3, SLC71A2, ACBD4, ST6GAL1, ZNF142, ADNP, PHF7, KLHL28, TNFRSF25, ATP6V1A, UIMC1, RBM10, TARBP1, MAP1LC3B2, CYYR1, TTC31, DPY19L3, CYP4V2, RASSF7, H2AC6, NUAK2, CDC20, TRIM23, CAPN12, NUP98, ITPKB, TRAF6, SLC7A5, DMXL1, BEST1, GABPB2, SCAI, CMIP

Column: pcbi.1010761.s009.xlsx-Epi_GEMs-V1496
Genes (42): TTC32, PLEKHA1, ARAP1, SYNE1, AQP1, SH2B1, LGMN, RGP1, ZNF566, CDK6, GGA3, DDI2, ACSL4, NACA2, HEPHL1, DNMT3A, ADGRE1, STEAP1, IGF2R, ZBTB35, CORO1C, NDE1, RBBP5, BCOR, GASK1B, NAPEPLD, CHD7, IRF2BP2, BTN3A3, CD248, RNASEL, ANKS3, ICE2, FNDC3B, ANKRD44, EPS15L1, PLBD1, LILRA2, ARMC5, KLC1, USP20, LENG8

Column: pcbi.1010761.s009.xlsx-Epi_GEMs-V1497
Genes (47): GTF2B, RPP21, HSPG2, PRKCD, SSH1, POLK, SORT1, NOTCH3, DCUN1D1, HGSNAT, ELP2, SENP7, IQSEC1, ASB2, CTBP1, YPEL2, KLF9, RAB4B, CCNT2, NR2C2, SNAPC1, POGK, PGBD4, ZNF703, AASDH, KYAT1, KLK10, S1PR1, RAP1GDS1, ITGAX, PAPOLG, NICN1, CDS2, PDIK1L, KCTD12, PI3, ICOSLG, KCTD21, CLDND2, MAP4K4, FHIP1B, RHOT1, ITGAE, KRT6B, TM6SF1, PARP16, SHC1

Column: pcbi.1010761.s009.xlsx-Epi_GEMs-V1498
Genes (44): SCLT1, TSLIG2, NAF1, CEP250, WDR7, APAF1, CMTM8, DUSP23, RHCG, CATSPER2, OLFML2A, TSC2, ARHGAP26, ZNF431, KRT1, RETREG3, GSAP, STK39, SLC7A6, DIABLO, USP36, ZNF701, TTC7A, DRC12, THBD, R3HDM1, NUP50, LMTK2, SHC1, ADPRM, GPR155, TAF13, KIAA1328, CHD7, THSD1, RFX1, B3GNT2, CUTC, ZNF684, RABL2B, BAZ2B, ATP1B3, LRRN3, D2HGDH

Column: pcbi.1010761.s009.xlsx-Epi_GEMs-V1499
Genes (47): VPS37B, PLAGL1, SYNC, HAUS2, FRMD3, PLXNA3, SLC30A1, WDFY4, ASAH1, GLE1, ADA2, FASTKD5, SMKR1, NRL, CDK11A, SOCS7, NUAK2, MTRFR, SMNDC1, COL14A1, PEX39, XCL1, CCDC71L, IL17RA, NR4A2, VPS13B, UBE3D, ZNF605, RRP12, PPP1R15B, SPRR3, RNF6, ZNF136, KIZ, CPSF7, MTFP1, MON2, PRR4, PRKCE, NSF, DTNBP1, ZBTB7B, ATOSB, NF1, HSDL1, CREBBP, PXN

Column: pcbi.1010761.s009.xlsx-Epi_GEMs-V1500
Genes (47): MAPK8IP3, RGS9, FBXO38, ZNF217, ZNF845, TNRC18, CATSPER2, NRG1, PALM, DYRK1A, RNGTT, CASC3, CHMP6, HSPA6, ZC3H4, PPP6R3, RIC1, PLAG1, ANO6, ANGEL2, SCN1B, ZDHHC17, DNAJC5, C3orf62, RNASEL, PPP3R1, SIPA1L3, DKK1, PDLIM5, MORN3, RETREG3, ZMYM5, ADM, OCLN, TTC32, SF3A2, ZNF181, ZNF426, MINDY2, CNOT6, SLC25A37, ZNF429, PLCE1, TP53INP2, NUP43, ZNF628, POMC

Column: pcbi.1010761.s009.xlsx-Epi_GEMs-V1501
Genes (44): DYNC1LI2, ACSF3, AGAP9, TSPAN2, DENND5A, PRKAA1, MSR1, CWF19L1, CDK13, ABCA5, KLHL21, KDM2B, NISCH, CD86, SERINC2, PARP4, MAP3K14, HECA, MNMIP1, ZCWPW1, KIF20B, CHN1, SMOC2, HFE, ZNF570, TBPL1, HMGCR, HPSE, TRAPPC9, SENP1, THBS1, PRKAG2, CD200R1, TAGAP, PITPNM2, CEMIP2, ABL2, APBB1, CENPB, SGPP1, ZXDC, COG8, ARK2N, ZNF544

Column: pcbi.1010761.s009.xlsx-Epi_GEMs-V1502
Genes (47): RASD1, CCDC174, MEOX1, TNFSF15, ADGRG1, NUAK1, NEU3, LMNB1, CAPN15, LACTB, FHIP2B, ALS2, RUFY2, ARID1B, DNASE1, PPIP5K2, DNAJC27, PURA, CPEB3, FHIP2A, FMOD, PYGL, RCOR3, KPNA6, ABI3BP, TEPSIN, RAB27B, XRN1, AP3S2, NEK7, PLAGL2, RAB3GAP1, APOL2, CEP162, SNRK, SEMA3B, RHOT1, CCDC136, PARP16, RPA1, COA6, MBTD1, NBR1, SLC25A24, MED14, TPP2, RCAN1

Column: pcbi.1010761.s009.xlsx-Epi_GEMs-V1503
Genes (42): SENP5, PUM2, LAMP3, ARHGAP25, PARP4, CENPB, SLC25A30, RFLNB, BRF1, GALK2, ARMH3, NEU1, PGAP3, FHOD1, ADAT2, SLC4A7, THSD1, COG8, IL10RA, PROSER1, WDR73, GSTM3, RIMKLB, SVIL, CEP128, NPC1, WDR59, AGGF1, ZNF552, CLCN5, ACAT1, PGPEP1, ZFAND4, SCYL3, VPS26B, RTKN2, SEC23A, MAML3, ARSA, ACSL4, VPS13D, ABHD13

Column: pcbi.1010761.s009.xlsx-Epi_GEMs-V1504
Genes (44): LARP4B, SLC2A3, SFSWAP, SGSM1, TOR1AIP2, UBE2Q1, NOMO3, LMCD1, RABL2B, RHBDF2, RLF, SP1, METTL16, CCDC82, PEX39, DOT1L, USP11, CAAP1, PDK3, ZNF561, PPP1R35, CFL2, NIPBL, TMEM65, TMEM191B, MFSD8, SLC2A11, TUBE1, EIF4E3, SLC4A8, EP300, UBN2, IL18RAP, GPD2, SAA1, MED26, DGLUCY, MARCKSL1, B4GALT5, HEPHL1, RFESD, SYNC, TRIB1, TOP2B

Column: pcbi.1010761.s009.xlsx-Epi_GEMs-V1505
Genes (42): NT5C2, EDEM3, NLRP3, MOAP1, FBP1, ZNF600, USP4, C19orf47, EIF2AK3, SLC39A8, NRDE2, ZNF316, P2RY11, PKN2, FANK1, CCDC30, ARIH2, SSBP2, ASPSCR1, IKBKB, HENMT1, PRKACB, ZNF557, DGKD, ALG6, TMEM41B, TP53I11, ELMO2, HDAC10, GTPBP1, CPQ, PAQR8, ADH7, ITGA2, BOLA2B, ECD, H3-5, KRI1, ZNF143, TNFSF13B, HPS3, TYW1B

Column: pcbi.1010761.s009.xlsx-Epi_GEMs-V1506
Genes (45): NECTIN4, ATG13, SAMD4B, CLCN6, OAS3, EPHA4, TBC1D10B, RAB3GAP2, MZF1, ADAM15, TSPAN2, SSH1, TRAF1, PIGA, ZBTB38, RPS29, MYO1F, NOCT, LGALS3, CDK13, TNF, TUBA1A, SCRN2, LMCD1, WDR27, ETV6, FBLN2, HAVCR2, STAG3, CCPG1, LYNX1, MIA3, ECHDC2, EGLN1, JADE1, USP11, BORCS5, PNPLA6, NTRK2, ZBTB37, AMMECR1, COG8, TRIM13, AGAP2, ZSCAN16
